Paper: PMC8742403
Gene lists read by software from the paper's tables and supplementary files (Rummagene). Names were converted to human gene symbols, whatever the organism studied; row order is not kept.

Column: 13046_2021_2229_MOESM10_ESM.docx-0-Primers_used_in_RT-qPCR
Caption: Additional file 10: Table S3. Primers used in this study
Genes (32): GPX1, SLC2A1, TKTL1, ATP5PB, UQCRC1, ENO1, TALDO1, ACTB, SOD1, TKTL2, SDHB, GPI, PFKFB2, PDK1, CAT, RPIA, PGLS, SOD2, PGD, PGK1, RPE, LDHA, G6PD, SLC2A2, HK2, TKT, SLC16A7, NDUFB8, SLC2A4, HIF1A, SLC2A3, COX4I1
